Paper: PMC11541977
Gene lists read by software from the paper's tables and supplementary files (Rummagene). Names were converted to human gene symbols, whatever the organism studied; row order is not kept.

Column: 44313_2024_Article_32.nxml-Table_3-Antigen_s
Genes (5): IL3RA, CD38, CD33, CD74, SLAMF7
